Source: Rummagene, which extracts columns of genes from supplementary tables. Genes are given as human symbols even where the study used another organism, and not in the table's order.

Genes (17): CCND3 CHEK1 CSNK1E CUL4A EXO1 GEN1 MGMT MVP PARP3 PARP4 POLE4 POLR2E PRPF19 RPA3 SMC5 TP73 XRCC3
Column: CAM4-9-8373-s001.xlsx-all_OS-gene; CAM4-9-8373-s001.xlsx-all_PFS-gene; CAM4-9-8373-s001.xlsx-EORTC-26101_OS-gene; CAM4-9-8373-s001.xlsx-EORTC-26101_PFS-gene; CAM4-9-8373-s001.xlsx-NOA-08_OS-gene; and 17 more
Caption: MGMT promoter methylation was correlated with better prognosis consistently in all three studies (Data **S1**)  Data S1  Click here for additional data file

Paper: PMC7666733
